Gene lists read by software from the paper's tables and supplementary files (Rummagene). Names were converted to human gene symbols, whatever the organism studied; row order is not kept.

Genes (19): RYR2, CALM1, CASQ2, BAZ2B, TGFBR2, AGTR1, GPC5, GC, KCNQ1, SCN5A, NOS1AP, COL1A2, NRG1, TRDN, GJA5, CD38, GNAS, CTSG, RAB3GAP1
Column: v1.xml-Table_2-Gene_loci

Paper: PMC7175955
